Gene lists read by software from the paper's tables and supplementary files (Rummagene). Names were converted to human gene symbols, whatever the organism studied; row order is not kept.

Genes (38): AREG, BAD, BCL2, BCL2L1, CASP9, CCND1, CDC25A, CDKN1A, CDKN1B, CEBPA, CREB1, DUSP1, DUSP4, DUSP5, DUSP6, E2F1, EGFR, EGR1, ELK1, ETS1, ETS2, FOS, IL6, JUN, MCL1, MMP9, MYC, PDGFA, PPARG, SNAI1, SNAI2, SPRED1, SPRED2, SPRY1, SPRY2, SPRY4, TGFA, TWIST1
Column: mmc1.pdf-2-GeneID

Paper: PMC13676744
